Source: Rummagene, which extracts columns of genes from supplementary tables. Genes are given as human symbols even where the study used another organism, and not in the table's order.

Genes (21): RNASE3 SEC14L6 SPATA22 SNAI1 SNAP25 SLFNL1 RNF38 RNF39 CPLANE2 SP4 SREBF2 SLC51A SEPTIN10 SLC6A19 SETBP1 RIC1 SCD5 SLC7A1 RFX3 RNF187 SEMA4F
Column: 41467_2020_18817_MOESM5_ESM.xlsx-siEPAS1_downregulated_genes-Unnamed_6
Caption: to compare downstream pathways affected by HIF-1α and HIF-2α, respectively via transcriptome analysis in SW1**3**  Supplementary Data 3

Genes (28): ST6GALNAC6 ZNF16 ZNF444 TWF1 TPT1 TMEM167A TGFBR2 WDR27 STEAP1B ZSCAN12 TCAF2 TOMM34 TGFBI UGGT1 STAR TRIM49B TMEM245 ZNF175 ZNF449 TIMP3 TMEM254 TRAM1 STRADB TDO2 SYPL1 TGFBR3 ZDHHC6 VEGFA
Column: 41467_2020_18817_MOESM5_ESM.xlsx-siEPAS1_downregulated_genes-Unnamed_7
Caption: to compare downstream pathways affected by HIF-1α and HIF-2α, respectively via transcriptome analysis in SW1**3**  Supplementary Data 3

Genes (23): ADM ADCY4 PLIN2 ADAMTS1 BCL6B ADAMTS4 TLE5 ACOX2 CASP4 ATOX1 CAPG ADAMTS9 EPHX4 AFAP1L2 A2M ANGPTL4 ARHGAP15 ADA CABLES1 ANGPT2 AQP1 ANPEP ARHGAP27
Column: 41467_2020_18817_MOESM3_ESM.xlsx-M1_cyan-M1_cyan_module_gene_list
Caption: gene modules, each consisting of highly correlated module membership genes, were identified (Supplementary Data **1**)  Supplementary Data 1

Genes (32): CLDN5 CCDC3 DCTN2 CCDC80 CD248 CRIP1 CPXM1 CEBPB CFLAR CCDC8 CPXM2 ARHGAP31 CDCA7L DDAH2 DENND3 CYGB DPT CLIC6 DBN1 COL4A1 CD36 CLIC3 CFB CLEC14A CTSK CST3 CDH5 ARAP3 CYTL1 CDC42EP4 CCND3 DLL4
Column: 41467_2020_18817_MOESM3_ESM.xlsx-M1_cyan-Unnamed_1
Caption: gene modules, each consisting of highly correlated module membership genes, were identified (Supplementary Data **1**)  Supplementary Data 1

Genes (30): FNDC4 GGA2 DUSP22 GFRA2 FHL3 GJA4 EDN1 GADD45G GPR4 EFHD1 ENG EMP1 EFNB1 UBALD2 FAM43A CALHM2 ADGRF5 GFOD1 FCGRT ADGRG1 EPAS1 FGD5 GATA2 EGFLAM FLI1 FZD10 FXYD6 FAM50B EPHA2 FZD4
Column: 41467_2020_18817_MOESM3_ESM.xlsx-M1_cyan-Unnamed_2
Caption: gene modules, each consisting of highly correlated module membership genes, were identified (Supplementary Data **1**)  Supplementary Data 1

Genes (24): HIGD1B ITPKB ITM2A ISLR IER2 TAMALIN ITGA9 IL4R ICAM1 IGFBP7 HSPA12B HIP1 GUCY1A1 ID3 ITGA5 HYAL1 ICAM2 IGFBP2 GPR68 KIAA1671 KCNMB1 IL3RA GSTM4 ITGB5
Column: 41467_2020_18817_MOESM3_ESM.xlsx-M1_cyan-Unnamed_3
Caption: gene modules, each consisting of highly correlated module membership genes, were identified (Supplementary Data **1**)  Supplementary Data 1

Genes (25): MBP MGLL MAF KLF6 MYH10 MVP MID1IP1 MGST2 KLF11 LMO2 NFKBIA LAMA5 NAP1L5 KLF13 NEDD9 MMP11 MGAT1 MAP3K8 KRT18 KLHL3 ME3 MMRN2 LDLR NEURL2 NES
Column: 41467_2020_18817_MOESM3_ESM.xlsx-M1_cyan-Unnamed_4
Caption: gene modules, each consisting of highly correlated module membership genes, were identified (Supplementary Data **1**)  Supplementary Data 1

Genes (33): OLFML1 PTGDS PLXND1 RASL12 RBPMS2 RGCC PLD3 PTPRE PARVB NOS3 PLEKHA2 NT5E PCSK9 CAVIN3 PCBD1 RASIP1 PLVAP PTP4A3 NINJ2 PLK3 PTGIS PTPRB NOTCH1 PDGFRB PLXDC1 PLTP PGF PLA2G4C NOTCH4 PRKCD NPEPL1 NUAK1 PRKCH
Column: 41467_2020_18817_MOESM3_ESM.xlsx-M1_cyan-Unnamed_5
Caption: gene modules, each consisting of highly correlated module membership genes, were identified (Supplementary Data **1**)  Supplementary Data 1

Genes (33): SGSM2 SH3TC1 RHOJ SLC25A13 RGS16 SASH1 SH2D3C SH3BGRL2 RPL13A SPHK1 S100A4 SLCO2A1 SIGIRR SERPINF1 SLC16A5 ROBO4 SMAD7 SH3PXD2B SERPING1 SLIT3 SFRP4 RIN2 SEMA4B SLC39A11 SELENBP1 SH3PXD2A SELENOW SPARCL1 SLC25A5 SEMA6A SOX18 SLC2A3 SELENON
Column: 41467_2020_18817_MOESM3_ESM.xlsx-M1_cyan-Unnamed_6
Caption: gene modules, each consisting of highly correlated module membership genes, were identified (Supplementary Data **1**)  Supplementary Data 1

Genes (32): ZNF467 STING1 TIPE3 LYVE1 SYTL4 TEAD2 STARD8 UCHL1 ST6GAL1 DENND2B TRPV2 SPRY1 ZNF154 EZR TNFRSF14 TIMP3 VEGFB SYTL2 WFDC1 THBS4 TMEM176A TIPE1 TMEM119 TGFBI VASH1 TEK THBD SRF ZDHHC14 TCF7L1 TSPYL5 TBX2
Column: 41467_2020_18817_MOESM3_ESM.xlsx-M1_cyan-Unnamed_7
Caption: gene modules, each consisting of highly correlated module membership genes, were identified (Supplementary Data **1**)  Supplementary Data 1

Genes (28): AKR1B1 ACAD9 APOE JAML BICD1 ALDH1A3 ALOX5 ARHGDIB APOBEC3G BTK BLOC1S1 BDKRB2 AOAH BST2 APOC1 ACP5 C1QC ANXA2R ARPC1A AIF1 AP1B1 APBB1IP ARF5 BRI3 ALOX5AP ARPC5L C3AR1 ARHGAP25
Column: 41467_2020_18817_MOESM3_ESM.xlsx-M2_purple-M2_purple_module_gene_list
Caption: gene modules, each consisting of highly correlated module membership genes, were identified (Supplementary Data **1**)  Supplementary Data 1

Genes (33): CXCR4 CD300LF DOCK2 CORO1A CDH13 CTSD CARD9 CNDP2 ADA2 CD68 CTSZ COTL1 CCL5 CD81 CMTM7 CSF1R CYFIP1 CXCL16 CXCL12 CXCL10 CD72 CARD11 CD74 CCR1 CST7 DOCK10 CTSC CYBA CDH15 CD163 ASAP1 CD300A CHST7
Column: 41467_2020_18817_MOESM3_ESM.xlsx-M2_purple-Unnamed_1
Caption: gene modules, each consisting of highly correlated module membership genes, were identified (Supplementary Data **1**)  Supplementary Data 1

Genes (33): GIMAP4 FNBP1 FCN1 FPR1 DUSP23 FCRL3 FOLR2 GIMAP5 GBP4 PCED1B GPD1L ENTPD1 VOPP1 FABP4 ETV5 FKBP1A FCER1G GDF15 FHOD3 GIMAP6 FTL TMEM255B FPR3 FGD3 FJX1 GLUL GNA15 GALM EMILIN2 GIMAP8 GM2A DUSP5 GIMAP1
Column: 41467_2020_18817_MOESM3_ESM.xlsx-M2_purple-Unnamed_2
Caption: gene modules, each consisting of highly correlated module membership genes, were identified (Supplementary Data **1**)  Supplementary Data 1

Genes (26): HLA-DRB3 HLA-E HLA-DRA ARHGAP45 HEPH GZMB HLA-DPA1 LPAR5 HLA-DRB4 HLA-C HAVCR2 HLA-DQA1 HLA-DMB HCLS1 HCK HLA-A HLA-DMA GRN HNRNPD GPSM3 GYPC GPNMB HLA-F HMOX1 GPX1 HLA-B
Column: 41467_2020_18817_MOESM3_ESM.xlsx-M2_purple-Unnamed_3
Caption: gene modules, each consisting of highly correlated module membership genes, were identified (Supplementary Data **1**)  Supplementary Data 1

Genes (20): IRF8 LCP1 IRF1 LAMP3 LARGE1 LGMN LAP3 LY6E LCP2 IL10RA IFI30 KLRG1 IL2RB LY86 NRROS LIPA LAPTM5 IFI27 LGALS3BP ITGAE
Column: 41467_2020_18817_MOESM3_ESM.xlsx-M2_purple-Unnamed_4
Caption: gene modules, each consisting of highly correlated module membership genes, were identified (Supplementary Data **1**)  Supplementary Data 1

Genes (34): PFN1 MSN MARCKSL1 OGFRL1 PHF10 PRKCB MPP1 PEA15 PPP4C PARVG PARP14 PCOLCE NPHS1 PRDM8 PLAUR NCF4 MS4A6A PEPD MKNK1 PLEK MIF4GD MX1 PRAME MAN1C1 LYZ OAZ1 PCDH12 MFNG MAPKAPK3 P2RY6 NPL MMD CYTH4 PLEKHO1
Column: 41467_2020_18817_MOESM3_ESM.xlsx-M2_purple-Unnamed_5
Caption: gene modules, each consisting of highly correlated module membership genes, were identified (Supplementary Data **1**)  Supplementary Data 1

Genes (34): SLC20A2 STARD7 STX11 SDSL SLC15A3 RENBP RAC2 SLA SDS PSME1 SPOCK2 RAB35 SEMA4D QPRT RCC2 RASA3 SOD2 SLCO2B1 S100A8 PSME2 PLAAT4 PTGS1 PSMB4 SERPINE1 RNASET2 SAMSN1 PTGER4 RIPK1 PSMB6 RPL39L RNASE1 SAP30L PSMB10 SLC7A7
Column: 41467_2020_18817_MOESM3_ESM.xlsx-M2_purple-Unnamed_6
Caption: gene modules, each consisting of highly correlated module membership genes, were identified (Supplementary Data **1**)  Supplementary Data 1

Genes (27): WDR1 VAV1 TCN2 TBC1D10C TAP2 ZBTB7B THOC3 TMSB10 TYROBP WAS TNFRSF1B TBXAS1 TAGLN2 TAPBPL TAP1 ZFP36L1 UROS ZMYND15 VAMP5 UBE2L6 VSIG4 TMEM51 TMEM86A TSPAN9 VAMP8 TGM2 TRIB2
Column: 41467_2020_18817_MOESM3_ESM.xlsx-M2_purple-Unnamed_7
Caption: gene modules, each consisting of highly correlated module membership genes, were identified (Supplementary Data **1**)  Supplementary Data 1

Genes (50): DRC7 CHRAC1 EI24 CTNNBL1 EHD4 EXOSC2 COMMD9 BLOC1S4 DDT DNAJB12 CBY1 ERLIN1 AGO1 COMT EMC8 CCDC127 E2F2 COA4 COX10 CLYBL CDK11B CCDC134 DET1 RCAN2 DRG1 CSTB EBNA1BP2 DNAJB6 COMMD7 DOLK COX5A CD82 CINP CKS1B EIF2B2 EIF4E2 DNAJC9 CYB5D2 EIF2S2 CYC1 EXOSC1 CCDC12 DLST ECHS1 EHD3 EARS2 CHMP7 COMMD1 ENSA FAHD1
Column: 41467_2020_18817_MOESM3_ESM.xlsx-M3_green-Unnamed_1
Caption: gene modules, each consisting of highly correlated module membership genes, were identified (Supplementary Data **1**)  Supplementary Data 1

Genes (31): HMGN2 HNRNPAB GSR SRSF10 GOT1 FGF6 HEBP1 GRB10 GNG5 WLS FAM86B1 FUCA2 H4C12 HDDC3 FBXO42 GTSE1 HDAC8 H6PD GRIK5 MACROH2A1 H2BC5 GTF2IRD2 POFUT4 GLRX5 GUF1 GSTO1 CIAO2B HOMEZ FTH1 IFI27L1 GOSR2
Column: 41467_2020_18817_MOESM3_ESM.xlsx-M3_green-Unnamed_2
Caption: gene modules, each consisting of highly correlated module membership genes, were identified (Supplementary Data **1**)  Supplementary Data 1

Genes (36): RIOX2 MED19 MLLT11 MRPL53 MRPL16 MRPL40 LSM10 MAPK1 NDUFB2 LPXN MRPS7 MRPL34 LRRC42 MPZL1 MR1 LSAMP MRPL20 TMT1B LRRC25 NDUFA9 NAA38 MRPL9 NDUFB9 MAX MGAT2 MRPL48 MAD2L1BP MRPS21 MDP1 MRPL43 MCM4 METTL2A NDUFB8 MED8 MRPS15 LYRM4
Column: 41467_2020_18817_MOESM3_ESM.xlsx-M3_green-Unnamed_4
Caption: gene modules, each consisting of highly correlated module membership genes, were identified (Supplementary Data **1**)  Supplementary Data 1

Genes (53): PPP1R7 PSMB2 PPIAL4A PRRX1 NUBPL PFDN6 NME1 PRKACB PPIH RAB38 PHF5A PNMA1 POLR1E PGD PPP5C PSMC5 PTDSS1 PIP4K2A NPR1 POLE4 NDUFS5 PSMB3 PSMB7 NTAN1 POLR2D PRDX5 PPIB OR10G3 STN1 OAS3 NECAP2 PANK4 PREP OAS2 PRR16 NUDT5 NIPSNAP1 RAB5C PSMC3 QDPR PPP2R2D NEDD8 OAS1 PARP16 PCBP1 POLR3D PIGS BEX3 RAB32 RAB20 NUDT3 NUTF2 PXMP2
Column: 41467_2020_18817_MOESM3_ESM.xlsx-M3_green-Unnamed_5
Caption: gene modules, each consisting of highly correlated module membership genes, were identified (Supplementary Data **1**)  Supplementary Data 1

Genes (50): SLC35F2 RBM15B RPS3 TALDO1 SNAPIN SNRPC RUVBL1 SNRPN SSRP1 RPLP0 NELFE SGPL1 SNX15 SDHC ANKS6 SYPL1 SLC39A4 RPS21 SYS1 TFDP1 RBBP5 RAP2B RBX1 RPS11 RPS13 SSU72 RPA2 RGS10 RPS15 RPS12 RPA1 THAP11 RAB8A SF3B5 RANBP1 RPAIN SERF2 RRS1 RPS17 SLC2A11 SLC15A2 SLC25A24 RFTN1 RCL1 PUF60 SIAH2 RPL19 STX8 RPL10A SMYD3
Column: 41467_2020_18817_MOESM3_ESM.xlsx-M3_green-Unnamed_6
Caption: gene modules, each consisting of highly correlated module membership genes, were identified (Supplementary Data **1**)  Supplementary Data 1

Genes (44): CCN4 UPK1B UNC5B ZCCHC17 UBE2D4 TYW2 ZBED1 ZKSCAN3 TRAPPC3 TSR1 UCK2 TMEM98 USP4 EIPR1 TTC4 XRCC6 TWF2 ZNF329 PAAF1 TNFAIP1 TPM1 UBB TIMM8B CFAP57 ZNF32 VCP TPST2 UBE2I ZBTB25 YKT6 UQCR10 TMEM62 ZDHHC5 ZNF34 TUBB6 ALYREF ZNF511 TINF2 TMEM185B USP39 EMC3 TUBA1A TTLL5 TIPIN
Column: 41467_2020_18817_MOESM3_ESM.xlsx-M3_green-Unnamed_7
Caption: gene modules, each consisting of highly correlated module membership genes, were identified (Supplementary Data **1**)  Supplementary Data 1

Genes (103): ARSA ARHGEF18 ADCK2 ARMC6 BRD2 ARHGAP22 AP1M1 ACIN1 ADCK5 ANK2 ASPHD1 ARMC7 AMY1C ANKRD39 ADRM1 AP2A2 BCL7B ARHGAP4 BRPF3 NACC1 ACOT8 ARPC4 APEX2 AXL GPANK1 APEH ACY1 ABR ARFRP1 ABHD14B CAD ABCD1 ABCF2 ACOT7 ACTR1A BLCAP ATP6V1F AHCY AP4M1 ABCC10 ALKBH2 GET3 BAHD1 BMP1 AGPAT1 C1QTNF6 AGBL4 ABCF1 ATIC ASB13 BRF2 ARL2 ALG1 CAMK1G ATG7 ADPRS ATP6V0E2 ATP5F1D CAMK1D ACTB BOLA1 AP3S2 ACAA1 BRMS1 NACC2 B4GALT2 ASPHD2 ABI3 CA11 BAD ACO2 BOP1 CAMTA2 ADAT1 AP2S1 ALKBH4 ADORA2A ATAD3A BANF1 ABI2 ASCL2 APOBEC3C AUP1 ATP5MC1 AATF BAX ACYP2 CAMK1 ABHD8 BTBD6 BCL2L1 ABHD14A AP1S1 BYSL AVPR2 ALDH3B1 NAA10 AARS2 ADAM19 APRT AMDHD2 ADCK1 BPHL
Column: 41467_2020_18817_MOESM3_ESM.xlsx-L1_brown-L1_brown_module_gene_list
Caption: gene modules, each consisting of highly correlated module membership genes, were identified (Supplementary Data **1**)  Supplementary Data 1

Genes (176): CHPF2 COPS6 CHMP4A YJU2 E2F1 CDAN1 DECR2 CDCA5 CCM2 FBXL19 CTBP2 ECSIT DNMT3A DOC2A DCXR MVB12A CCDC107 COX6B1 CIB1 CHD3 CASP9 FIS1 CHMP2A CLCF1 SGF29 RIPOR1 COPG1 CRELD2 DHX16 CLPP FIBP DPM2 EHD1 DCPS FBXO6 COG8 CBX2 CCDC124 DNAJC17 EIF4ENIF1 EXOSC6 CAPNS1 CSTF2 CTDNEP1 DDX19A CDK5 CBX4 CTPS1 CCT7 DNMT1 CBS DUS1L FAH CNTROB FAU DTYMK CEBPA EDARADD FADD CBR3 EXOC1 ERCC2 CCNK EMG1 CMKLR1 CDT1 FADS2 DOLPP1 CATSPER2 DIO3 COX5B DDX49 CEP76 CHAF1B DAZAP1 FAM89B CNN2 UTP4 DCAKD DCTN3 CD320 CDIPT CLN6 CCL26 DNAJB1 DCBLD1 DDX39A CCDC24 CHKB FASTK CHCHD6 CCDC92 CCDC71 CATSPER1 COX4I1 COQ9 CLOCK MED27 CUEDC2 CYB561A3 DEF6 CYB561D2 FBXL6 DFFA ERCC1 DRAP1 DHPS DENND2A ETFB DYSF DIP2A CDK2AP2 IFI27L2 CCNQ DAXX CD2BP2 CDC42EP2 EXOSC4 CHRNA6 B9D1 EFHD2 DIS3L2 INO80E MED26 CEP68 CCDC74A EBP FAM20C F8A1 DHX33 TACO1 FANCG DUSP18 COQ4 CCHCR1 EEF2KMT CEP250 ESRRA EEF1D CCL2 CCDC33 CCT8L2 ECI1 EFNA4 CSNK1D CHCHD5 DDX28 DPM3 DHX8 CLIC1 CSNK2B FANCE CLPTM1L DPP9 DCTN5 DNASE1L1 DDX54 ELOVL1 ELAC2 EMILIN1 CFL1 DNAJB5 DHRS4 DEPDC5 CHMP6 CAPN1 DNTTIP1 CYP2D6 CARS2 FKBP2 DGAT1 FGD1 CHST1 FBXL12 EHMT2 DUS3L
Column: 41467_2020_18817_MOESM3_ESM.xlsx-L1_brown-Unnamed_1
Caption: gene modules, each consisting of highly correlated module membership genes, were identified (Supplementary Data **1**)  Supplementary Data 1

Genes (103): TLNRD1 MDH2 MRPL54 MRPL49 MAP4K2 MAP1LC3A MRPL12 MOB3A MRPL37 MEA1 RTL6 MRPS5 MAP6D1 MAD2L2 SLC33A2 MICALL1 MCM7 MRPL4 MCM5 MCM3 MICB MCOLN1 WDR83 LSM7 LYPLA2 MRPL14 LRFN3 LRRC46 MRPS18A MED9 MAN2B1 LRRC45 LAMTOR2 LRRC28 METAP1D LRRC47 MAP2K2 KLC2 MSRA MPG MON1B LSM4 KIAA1958 LETM1 METRN LRRC20 METTL1 MUS81 KIF22 LOXL2 MACROD1 MCTP1 MGMT MDC1 LIG1 MANBAL MAPKAPK2 LRFN4 MEIS3 MCRS1 MRPS34 LYL1 KPNA2 MPND KLHDC4 LMNA MIF USE1 MCM2 PALD1 KRTAP5-1 MOCOS PRSS38 PLIN3 MUTYH LRRC51 LOXL1 KPTN LIN7B CCAR2 LHPP MLF2 MRPS18B MON1A MRPL27 KIF1C PEDS1 MAP3K11 LSM2 MAEA LRRC8E LTBR LZTS1 KRTCAP2 MRPL2 MPDU1 SLC49A3 MYBBP1A PAM16 LMNB2 KRT86 LAT MRPL28
Column: 41467_2020_18817_MOESM3_ESM.xlsx-L1_brown-Unnamed_4
Caption: gene modules, each consisting of highly correlated module membership genes, were identified (Supplementary Data **1**)  Supplementary Data 1

Genes (180): NLRX1 OSGIN1 PML PAQR4 COPS9 PRELID1 PRRT3 PPP1R14B OGDH NT5DC2 NDUFA13 NAGA PRRX2 PSTPIP1 PIK3R2 NSDHL SIGMAR1 NR2F1 OPA3 MYH9 PKIG NAA40 PPM1F NAGK CYTH2 PIH1D1 POP7 PYCR2 NDST1 PPM1M NCAPH2 NUDT8 POLR2E PLPP2 NIT1 OSGEP POTEM PLP2 NDUFA11 NDST2 PDCD11 PPOX NDUFS8 MICOS13 NXT1 PABPN1 PARP10 NABP2 NFKBIB PDRG1 NME4 NR2F6 PLEKHB2 TWNK POLR2G OR56B1 NAPG PIK3CD PSEN2 PSMD13 PIGV NRM PDLIM7 MYLK2 PDCD10 PLEKHJ1 NADK PFAS PCK2 NCAPD2 TRAPPC9 NENF NHP2 POLR2J3 PHC1 NOC2L NDUFS7 PRMT1 PPM1G PES1 PTGIR NTHL1 POLR3K PIM2 NDUFB11 POLD4 PSMD3 POLA1 PEX11G PSMD2 NUP210 CENPV PQBP1 PODNL1 TONSL PCBP4 PHLDA2 PEF1 PDCD2L PSENEN HAUS8 NAGPA POLR2I NAT14 PRR7 PINX1 FAM153A OXA1L NDRG4 OCEL1 PPP2R5D PEX6 PACS2 PRUNE1 NONO NDUFV1 NXN POLA2 NTNG2 NQO2 PLCB3 ORC6 NOB1 OR9A4 PHB1 PTMS NOP14 PTPN6 PGLS NUDT15 PARP3 ZC3H18 PLD2 NFKBIE PUSL1 PREB PSMB5 NR2E3 PHB2 HELZ2 PYCR1 PAFAH2 PITPNM1 PRDM1 PLEKHG2 NOVA2 POLR3E NEK6 POLR2L POMZP3 PIN1 NUDT22 NEIL2 PLSCR3 NCLN NT5C3B PCDHGB6 NR1H3 POLR3A P2RX7 PTPRA PMF1 PNKD POLR2F PRPF38A PHGDH PIGO PTRH1 PTPN18 PARP12 NRBP1 PNKP NEU1 NDUFA3 PWWP2B NME1-NME2 NCOA5 MYBPC3 NUP93 PSMD9
Column: 41467_2020_18817_MOESM3_ESM.xlsx-L1_brown-Unnamed_5
Caption: gene modules, each consisting of highly correlated module membership genes, were identified (Supplementary Data **1**)  Supplementary Data 1

Genes (177): REEP4 SLC2A6 SNRPD2 RPS5 SLC7A8 SYT15 SSR4 SNX17 SAP130 SOX30 ROGDI RPL8 SLC43A2 SNRPB MRM3 SESN2 TAPBP SHISA5 SPSB2 SRGAP2 SPATA2L STXBP2 SSBP4 MSRB1 RANBP3 SERPINA10 RRP9 SUFU INTS9 SH3GL1 SLC29A3 SEMA4A STYXL1 SCLY STUB1 RABGGTA RABIF RPUSD1 SSR2 TMEM201 RAC3 RNPEPL1 SLC1A5 RIMS3 RAD23A TADA3 RPP14 TAF6 RGN RAE1 ZNRD2 RPL13 STX10 SCAMP4 RASL10B SLC25A1 RABL2B RFC2 RABL2A SLC1A4 SCO2 SMARCD1 RHEBL1 SLC43A3 SMYD5 SCAMP2 SLC39A3 SLC25A10 RNF113A RPS19BP1 SLC27A4 SSC4D SIRT7 SEC13 RIN3 SLC16A2 RETSAT TACC3 STAB1 SF3B4 BATF3 SLC7A6OS SLC50A1 SLC30A3 SDF2L1 SLC4A2 SLC39A1 STK16 REPIN1 SNX11 SLC37A1 RNF126 SAMM50 SIX2 SLC25A16 SLC39A13 DPCD SLC24A3 TAX1BP3 RPUSD3 SLCO3A1 RPS6KA4 RAC1 RHBDD1 RCN3 RAB34 RABEPK SLC25A19 SMARCA4 SEC14L2 SHROOM2 SMAP2 RSAD1 SLC25A11 RNF25 QSOX1 RPL28 SLC35A4 RNASEH2A RNF135 SURF1 RALY SRCAP S100A16 STK11 TATDN2 SLC67A1 RUVBL2 TBC1D10B SFXN4 RANGAP1 RASGRF1 RANGRF SLC27A5 ST3GAL2 RGS3 RNF185 RPS6KA1 RGS12 RNF167 RPS9 TARS2 SULT1A4 SSNA1 TBC1D16 MIEF1 SCAND1 S100A11 RBM4 SELPLG RPUSD2 SPRYD4 RBM4B RFXANK RNF26 S100A3 SEMA6B RAMP1 RRP12 SLC5A6 RHOBTB2 RPS18 RAB29 SNX8 RHOG SLC35C1 SLC25A23 TAF10 RFX2 MEX3D SERINC2 SLC29A4 SPG21 IFT27 SOCS1 SPR SHKBP1
Column: 41467_2020_18817_MOESM3_ESM.xlsx-L1_brown-Unnamed_6
Caption: gene modules, each consisting of highly correlated module membership genes, were identified (Supplementary Data **1**)  Supplementary Data 1

Genes (176): TCF7L2 TLN2 TRAP1 TIGD5 ZNF174 TMEM147 CNPY3 VAC14 UBQLN4 ZDHHC24 TRAPPC4 TMEM141 TMEM205 TCIRG1 WRAP73 USP51 TUBG1 TMEM63B PGAP6 TUBB VPS25 ZFP64 ZNF517 TINAG TPD52L3 TST UTS2 TBC1D22B TOMM40 TOR2A ZNF668 ZFAND2A UBE2C UROD ZNF575 TUBA1C ZMYND8 TEX261 TTC5 TUBB3 TTYH3 TEX264 THAP7 TBC1D2B TEAD3 VAMP2 TCF3 ZBP1 TMEM160 ZNF185 TUBB8 TMEM177 TUSC2 ZDHHC18 XRCC3 TGM6 TSPO TNFSF12 DCAF7 TTLL12 ZNF2 TLCD1 UCP1 TMEM63A ZNF317 ZNF142 ZMAT5 UBL4A TMEM41A ZNF414 ZNF707 TTC7B ZMYM3 TPCN1 TRIM65 NELFA TLE3 ZNF250 TSPAN5 UBA7 PIP4P1 TNFSF12-TNFSF13 TK1 POLR1H UBQLN3 ZNF593 PYM1 DYNC2I2 UBIAD1 TBX19 TRPC4 TBL3 VPS11 ORAI1 UBE2Z WDR45 PLLP ZNF232 UCP2 ZNF655 TNFRSF12A WRAP53 ZNHIT1 TRPT1 SLC68A1 ZFPL1 TMEM127 TMEM54 WDR74 ZPR1 TICAM1 TSPAN33 THOP1 ZMYND19 TUFM TERF2 ZSCAN2 TRIM68 UQCRC1 TOMM22 GFUS VASP TOM1L2 TRIM21 ZNF319 ZDHHC12 NR2C2AP ZFAND2B TNFSF9 YWHAE ZNF212 DCTPP1 ZNF683 ZNF689 TFE3 SLC75A1 THOC6 TIMM44 EMC6 NPRL2 WDR4 ZBTB9 TMC6 TSR2 WDR86 ZNF394 ZNF524 TMEM161A TMEM109 TRAPPC12 TRIM67 YARS1 SLC38A12 ZMAT2 TXN2 TMEM81 TXNRD2 ZNF324B UBE2L3 WDR18 YIF1A TRAPPC1 TRAIP TMEM121 TP53I3 YIPF1 TNPO3 TMEM150A TRIM3 UBL7 ZNF696 WDR54 VPS4A TLN1 ZNHIT2 TBC1D7
Column: 41467_2020_18817_MOESM3_ESM.xlsx-L1_brown-Unnamed_7
Caption: gene modules, each consisting of highly correlated module membership genes, were identified (Supplementary Data **1**)  Supplementary Data 1

Genes (318): CALCOCO1 ANAPC2 CLN8 AGPAT2 CROCC BET1L COL27A1 CCNO CPT1C ATP10A ACP2 CDR2L ARHGAP5 AVP HAUS2 AHR CHTF18 CDK11A CELF6 CMTM5 CIDEC CAMKK2 AKAP8L ALG12 CLDN15 AXIN1 ABCC3 BCAM CHRNA10 AKNA COX8A ANKRD54 ABCA2 PHYKPL CCDC85B CDK9 COPS7B BAIAP2 BTBD2 ANKRD16 ATP13A2 CARM1 CREB3 ABCA7 ANGEL1 ADAM18 CHST3 KANK3 B4GALT3 CBX6 ABLIM1 CES2 CKB COA3 CAPS ALDH16A1 COG7 CLEC3B CALD1 CMTM3 CLDND2 AIP CLDN14 COQ10A ANXA11 ACTN4 B4GALT7 CCL7 ASTN2 CENPB ABHD4 CEP85 CELF4 SLX4 CPM CBX7 ANKRD30B B3GAT3 ARHGEF7 ABTB1 CARD10 CLRN1 SPEG CEP89 ABCB8 ARF3 CREBL2 AOC3 CAMP C1R CDC27 CDC37 CIZ1 CHST10 ANKS1A ACE2 ARAP1 CDK10 ABCF3 BOC CSRNP1 ATP6V0C ARHGAP10 BRD9 ANKRD35 CD99 ASMTL CACNA1D COMTD1 CDKN1C CABLES2 AK1 CDK5RAP3 ACTG2 CARD8 CLMN ICA1L BLVRB CLUL1 ADCY3 KANK2 APOD ANGPTL6 ALDOC CPLX2 ALOX15 ABL1 ARHGEF19 ALG3 CNTNAP1 BARX1 CASKIN2 ASB2 ASGR1 BBS1 C1QTNF5 ABCC5 CNOT3 CCDC86 ALDOA ABCB6 BUD13 ALS2CL BCL7C C8B AADACL4 BTLA ABCG1 ACVR1B BRSK1 CRLF1 CALN1 ANKMY1 ATF5 ADRA1D BCAT2 RRP7A ARHGEF17 LPCAT1 CAPN11 AR BSPRY ATF7IP2 CLK3 CFD EFCC1 CDC34 BCKDHA ADAM23 ADAMTSL2 AP1G2 YJU2B BCL9 ATP13A1 COQ6 ACSS1 CTU1 CCS CALM3 COL6A2 SNRNP200 C1QTNF9 ACD AAAS ARRDC1 ACTR1B CLCN7 BSDC1 BSCL2 CRIP2 CDH23 ASPSCR1 CLPTM1 ARRDC2 CRABP2 B3GNT8 ACTA2 ACP6 CHKA ACTRT1 MEPCE CBX8 APCDD1L ARHGAP1 CABIN1 ASIC1 ACOX3 ABHD16A AVPI1 CROT CDC26 CCDC102A AGT C1QL1 CACNA1A AMT ADAM15 ADCY6 ARHGDIA BCAP31 ABLIM3 CERCAM CIRBP APLN B4GALT1 ADRA2A CANT1 CHST11 BAG2 CLIP3 ACACB CHIT1 BRI3BP ARHGEF15 CHPF CRAT ADPRHL1 CITED4 ALKBH6 BSG BCL3 CCDC120 ARHGEF2 CMIP ANKRD13D AEBP1 ARHGEF9 ADAMTS15 APBA3 ARAP2 BCORL1 ANKS3 TPPP3 BOK BRPF1 CDK5RAP1 ADCY9 AKT1S1 ACAD10 ABCD4 COL7A1 CCDC69 BIN1 ALX3 CLTB ATP1A3 ATG10 CREB3L4 ARL3 CBX5 A4GALT CLCN6 ATP2B4 BARD1 AHDC1 BAP1 B4GALNT4 BRD3 CPSF1 ASB17 CAPN3 BCKDK SRRT CLK2 CCDC97 ACTR5 CALML3 ALKBH7 BASP1 CRAMP1 COMMD5 ACADS CARS1 ABCA8 GPN2 ACTG1 COMP BCAR1 ACSS2 CCL16 ADD1 CPSF2 ATF4 ADSS1 ATN1 ATG16L2 BBC3 ASCC2 ATF6B ANKRD40 CDK4 CCDC7 AARSD1 BMAL2 CDC42EP5 COQ8B ARRB1 ARMC5
Column: 41467_2020_18817_MOESM3_ESM.xlsx-L2_turquoise-L2_turquoise_module_gene_list
Caption: gene modules, each consisting of highly correlated module membership genes, were identified (Supplementary Data **1**)  Supplementary Data 1

Genes (374): DGCR6L HES4 GTPBP6 ERG GMPR DHCR7 DIDO1 EXOSC5 FAM124A DUS2 DPP7 CRYGS DGCR8 DBP GALK1 ENO1 HBA1 EPO HES1 FBLN1 GAS6 FHL5 EIF5A GGA3 DTX3 FARP1 DGCR6 HAS3 CTBP1 GPC1 E4F1 FEZ1 ECHDC3 CUL7 EVL DNPEP CRY2 DHRS1 GABRE ECHDC2 CYP4X1 EPHX1 GTPBP2 HDAC4 FOXD2 FOXRED1 GNMT DDR2 DHX35 CXXC1 HILPDA GLB1L EPS15L1 FAM3A FAM53C FIZ1 LIN37 GPS2 DDX23 GMPPB COLGALT1 DKKL1 FBXO17 CUEDC1 DPYSL3 FGFRL1 DUSP9 DLK2 DUSP3 DGKB CRYM FBXL15 DMRT1 GCM2 ASAP3 H2AJ DHRS3 CSK DIPK1B DACT3 GMDS ELK1 FAM50A FRMD8 GDPD5 DEDD2 GAK FLII MINDY1 GRIPAP1 TIMM10B CUX1 FN1 EPHB4 FKBP10 FASN GAPDH ERAL1 FIBCD1 DOHH FPGS FOXD4L4 GMEB2 DDX56 DGKQ H2AC16 CSNK2A2 FCHSD1 FOXA3 GCNT4 ENPP7 GIMAP2 GPT2 EDC3 GP1BA DPYSL4 DOK4 E2F4 HAS1 PIEZO1 DDX51 CYP11A1 HCRTR2 GTF2H4 KAT2A FCF1 GSTM2 GSC GAB2 GJC2 DRC4 GRK5 FYTTD1 EXOSC7 DNAJA4 DPF2 CYLC1 DYNLL2 DEXI FLVCR1 ENOSF1 FKBP8 EPOR EPN1 GPRC5B CXCL3 FDFT1 DLC1 DSTN ESR2 DNAJC5 MIGA2 HAPLN3 CSTF1 GTF3C5 GPR3 CSF2RA SACK1F DRG2 ESYT1 FGF18 FES EDC4 FURIN FAAH GALNT2 F12 DVL2 LPAR2 CTDSP1 DCHS1 CYP27A1 HEXIM1 GNAI2 DDB2 EFTUD2 DAPK3 GDPD3 DEAF1 GNAZ NIBAN2 EHMT1 HBB NOP53 EYS GSTP1 ERF TPRA1 CRYZL1 CRACR2B FBL GANAB GNG13 CSNK2A3 EPB41L1 EYA2 FBXO31 GPR162 CSH1 DIABLO GDF5 FFAR1 DMWD DGKD GABRB3 EZH1 ELL FOXS1 FDPS DHX34 EXOC7 CSRP1 ECH1 ELANE GPD1 DDB1 EML2 HGS HDAC3 EDEM2 FOSL2 HIRA CYB5R1 FNDC5 GIT1 GFPT2 ESPL1 GRK6 GFOD2 H1-10 PHETA1 DOCK6 DCLRE1C CTNNBIP1 ADGRA2 ERGIC1 AGO2 GYS1 EVC CRTAP ERCC3 DVL3 DSEL ENDOG DNAH1 GDI1 STRIP1 MVB12B EIF4EBP3 GCAT FRS3 HARS1 HAL DIP2C FZD9 TDRD12 FKBP4 CYP27B1 ECM1 CYRIA CSNK1A1L EVI5 DDX27 EHD2 DXO DAGLB DUSP8 CTXN1 ZNF512B FBH1 DDX43 EPHB3 MOGS EIF2AK4 GALT GBA2 EIF4G1 CYB561D1 FBLN2 DRD4 GALNT18 GSTO2 FGFR1 EFNA3 FAM53B HIPK2 FZR1 FOXG1 FBLIM1 GSN EME2 GEM GARNL3 CRTC2 FCSK ADGRF1 HEMK1 HAX1 DHRS13 DAPK2 GMPPA HARS2 GUCA1A FRMD4B ENO2 FCRL6 HGD KDM2A FGF19 EMD CRYAB DHX38 HEXD GAS7 G6PC3 ZFTRAF1 DDX41 EVI5L DLG4 GHDC FXYD1 CHST14 EPN2 FBXL22 GPR137 CSNK1G2 FERD3L FLAD1 DPAGT1 ELF4 GCN1 FUT3 GPI HIC2 FBLN5 EXTL3 FBXO7 DYNLRB1 MTFR1L GCHFR DTNBP1 GALNT3 FBXW5 EMP3 FOXJ2 FBXW4 DNAJC21 FARSB GATAD2B GPS1 PAMR1 DNAL4 FLCN DBF4B DEFB108B ELSPBP1 FOXP1 HDAC6 CXCL1 FADS3 CRTAC1 FFAR3 UBALD1 CRTC1 GRINA GABARAP FGL1 TECR PCED1A DUSP28 ESYT2 DHX30 DOK1 GRAMD1A
Column: 41467_2020_18817_MOESM3_ESM.xlsx-L2_turquoise-Unnamed_1
Caption: gene modules, each consisting of highly correlated module membership genes, were identified (Supplementary Data **1**)  Supplementary Data 1

Genes (268): MLLT6 NAT10 MPRIP KAT7 NMT1 NEK8 MT1A NRAP NOMO2 MOV10 MYOM1 LRRC41 NPDC1 NBPF14 MRPL41 PACSIN3 NDUFS3 MAPK7 OSBPL7 NHEJ1 MRPS26 LRRC14 ASPNAT NUP214 OR7C2 NRSN2 MICAL1 MCL1 MICALL2 MRPS16 NUMA1 MORC2 MYADM MFSD11 MAPK12 OGFR MAPK8 NDUFV3 NUDT14 MVD OR2A2 MUC1 NOD1 MTX1 NSUN5 MAP4 NKD2 MRPL23 LPCAT3 MICA HINFP MFGE8 MMP23B SNU13 MFN2 NPLOC4 NPAS2 NFIX LRP10 ORMDL3 MAN2B2 MAP2K5 OVGP1 NOL3 NUP188 PAF1 NEIL1 MT1X MIDN MAN1B1 NDUFB7 NT5DC3 MAP3K6 NDE1 NF2 NOP56 PAK4 LOXHD1 NFATC1 OR2B2 NDRG1 MATN4 MEF2D NLGN2 MEF2B MAN2C1 MYL9 NAV1 NISCH MBD3 LRRC8A MYO18A NOC4L LTBP3 PACS1 NEBL MT1F NR2F2 NFRKB MYO1G MAML1 MAOA NAPRT MTMR3 MRTFA MVK MYBPH NME3 NPHP4 MYEF2 NDUFS2 TAB1 OTUD5 LRIG1 NOL6 MFAP4 PBLD MAP3K10 MAPK4 LRCH4 C2CD4B MOB3C NUDT4 PBXIP1 PBX1 NFIC LONP1 MAGED2 NBPF9 NRIP3 OXCT2 PIDD1 LRRTM2 NSMF NEU4 MAOB AFDN MT1G MALL NUCB1 MMP15 LRRC32 MPI MCM3AP SLC61A1 NEO1 OR52E6 STRADA SMIM3 MTCH1 LYSMD4 SLC25A51 LRRC23 MOCS1 NOTCH3 NOMO1 MMP21 MXRA7 MYO9B PLPPR2 MC1R MAB21L1 NLE1 LY6H ORC2 NADSYN1 MEGF8 LSS NFKBIL1 NFATC2IP NLRP1 NRGN OCM LTO1 NCKIPSD NINJ1 MXD3 MTRF1 NHLH1 MRPS2 NME2 NOSIP MGRN1 PAQR7 NUDT16 NBPF1 NT5C OSBPL5 NKIRAS2 MNT LRSAM1 NAGLU MBD6 NMRAL1 MKNK2 NRBP2 OR14I1 MED31 MAP1S NFYC OR52N2 MAPKBP1 MYCL NTRK3 NNMT LTB4R MET LTC4S MZF1 MRPL38 P2RX2 METTL17 NOTCH2 NUDC NUDT16L1 MUSTN1 MN1 PLA2G15 MT2A OAF LRRFIP1 MTA2 MXD4 KAT8 NUP43 MRPS27 NPR2 MOS MARVELD1 NANS NAT9 COXFA4L2 MAPK11 MLLT3 OR4C15 PAFAH1B3 ODF2 OLFM1 LRP12 OR2T35 P4HA3 MMS19 LTBP2 NBPF10 NDUFB10 MIER2 LYSMD1 LZTS2 NAPA OR4S1 LUZP1 MST1 P2RY11 LRPAP1 PASK METRNL MED25 NSFL1C NUBP2 NEFM MAML3 MAP3K12 MTFP1 MSTO1 LUC7L MAPRE3 CIAO3 MAP2K7
Column: 41467_2020_18817_MOESM3_ESM.xlsx-L2_turquoise-Unnamed_5
Caption: gene modules, each consisting of highly correlated module membership genes, were identified (Supplementary Data **1**)  Supplementary Data 1

Paper: PMC7538956 (part 2 of 3)
